Paper: PMC2679039
Gene lists read by software from the paper's tables and supplementary files (Rummagene). Names were converted to human gene symbols, whatever the organism studied; row order is not kept.

Column: 1471-2202-10-36.nxml--Gene
Caption: The relative amounts of human HAMP, HFE, NEO1, TFRC, and TFR**2**  Primer sequences for quantitative real-time PCRHPRT1*GAPDH*UBC*TBPHFEHAMPNEO1TFRCTFR2HFE2**B2M**
Genes (6): TFRC HAMP NEO1 TFR2 HFE TBP
